Source: Rummagene, which extracts columns of genes from supplementary tables. Genes are given as human symbols even where the study used another organism, and not in the table's order.

Genes (11): ATM BRCA2 BRIP1 MET BRCA1 STK11 CDKN2A APC CHEK2 FANCI NF2
Column: 13104_2023_Article_6365.pdf-1-Gene

Paper: PMC10243048
